Paper: PMC8460625
Gene lists read by software from the paper's tables and supplementary files (Rummagene). Names were converted to human gene symbols, whatever the organism studied; row order is not kept.

Column: 41598_2021_Article_98434.nxml--Gene_abbreviation; 41598_2021_Article_98434.nxml--Total
Caption: when the SD was greater than 1 which indicated that the reference gene was unstable2**3**  Rank of 11 candidate genes by BestKeeperPTBPSANDEXP-1PP2ACYP2GAPDHTIP41ACTUBQ10TUBANCBP2
Genes (6): DNMBP, GAPDH, NCBP2, PTPA, RSAD2, TIPRL
